Paper: PMC4067994
Source: Rummagene, which extracts columns of genes from supplementary tables. Genes are given as human symbols even where the study used another organism, and not in the table's order.

Column: gm554-S3.xlsx-final_table-Unnamed_1; gm554-S3.xlsx-final_table-Unnamed_4; gm554-S3.xlsx-final_table-Unnamed_7
Caption: elements, and total Alu + L1 elements in CNV-associated genes (paired t-test, P = 0.000**3**)  Additional file 3: Table S3Repetitive element burden in known hearing loss genes  Click here for file
Genes (83): WFS1, CLDN14, SLC26A4, TMC1, GJB6, MARVELD2, RDX, TJP2, GRXCR1, LHFPL5, PCDH15, GJB3, OTOG, PTPRQ, LOXHD1, DSPP, GPSM2, PNPT1, AIFM1, KCNJ10, OTOF, STRC, EYA1, OTOGL, TMPRSS3, DIAPH1, USH1G, ILDR1, P2RX2, MYO7A, TMIE, TSPEAR, MYH9, ESPN, COCH, DIABLO, MYO3A, SLC17A8, LRTOMT, CEACAM16, ALMS1, SERPINB6, HGF, CCDC50, FOXI1, POU4F3, CRYM, PRPS1, CACNA1D, WHRN, CLRN1, TPRN, TRIOBP, ATP2B2, USH2A, KCNQ1, CDH23, SMPX, GRHL2, EYA4, MYH14, MYO1A, PTPRR, COL11A2, CIB2, OTOA, KCNQ4, SLC26A5, USH1C, GJB2, PDZD7, MSRB3, ADGRV1, POU3F4, GIPC3, SIX1, TECTA, CABP2, GSDME, ACTG1, MYO15A, MYO6, ESRRB

Column: gm554-S1.xlsx-Sheet1-Unnamed_1
Caption: v5 for 28 of the patients for whom we found CNVs, respectively (Additional file **1**)  Additional file 1: Table S1Genes sequenced in OtoSCOPE v4 and v5  Click here for file
Genes (51): SLC26A4, STRC, OTOG, ALMS1, RDX, MYO15A, GJB2, POU3F4, PNPT1, OTOA, AIFM1, CLDN14, MARVELD2, OTOF, SLC26A5, SERPINB6, MSRB3, TECTA, TRIOBP, LOXHD1, LRTOMT, CDH23, ILDR1, OTOGL, PCDH15, HGF, TMIE, CACNA1D, PJVK, GRXCR1, ATP2B2, CABP2, TPRN, PTPRQ, GIPC3, USH1C, MYO7A, TMC1, GJB3, TSPEAR, COL11A2, PRPS1, TMPRSS3, MYO6, MYO3A, SMPX, CIB2, LHFPL5, GPSM2, WHRN, ESPN

Column: gm554-S1.xlsx-Sheet1-Unnamed_2
Caption: v5 for 28 of the patients for whom we found CNVs, respectively (Additional file **1**)  Additional file 1: Table S1Genes sequenced in OtoSCOPE v4 and v5  Click here for file
Genes (29): OTOF, TPRN, CABP2, USH1C, ILDR1, MARVELD2, TRIOBP, AIFM1, TSPEAR, MYO15A, LOXHD1, MYO3A, OTOA, MSRB3, CLDN14, POU3F4, LRTOMT, STRC, PNPT1, PTPRQ, SMPX, ESPN, GRXCR1, PJVK, ALMS1, HGF, SLC26A5, GPSM2, RDX

Column: gm554-S1.xlsx-Sheet1-Unnamed_6
Caption: v5 for 28 of the patients for whom we found CNVs, respectively (Additional file **1**)  Additional file 1: Table S1Genes sequenced in OtoSCOPE v4 and v5  Click here for file
Genes (31): SLC17A8, GSDME, POU4F3, EYA4, SIX1, CEACAM16, P2RX2, TJP2, USH1G, MYO1A, MYH9, GRHL2, CRYM, PDZD7, ADGRV1, DIAPH1, KCNJ10, EYA1, FOXI1, CATSPER2, COCH, DSPP, MYH14, KCNQ1, KCNQ4, WFS1, CLRN1, CCDC50, ACTG1, USH2A, DIABLO

Column: gm554-S1.xlsx-Sheet1-Unnamed_7
Caption: v5 for 28 of the patients for whom we found CNVs, respectively (Additional file **1**)  Additional file 1: Table S1Genes sequenced in OtoSCOPE v4 and v5  Click here for file
Genes (21): GSDME, DIAPH1, MYO1A, EYA4, USH2A, SLC17A8, DSPP, MYH9, KCNQ1, GRHL2, POU4F3, ADGRV1, CCDC50, P2RX2, USH1G, DIABLO, TJP2, MYH14, SIX1, CLRN1, COCH

Column: gm554.nxml--Gene
Caption: We identified 143 CNVs in 16 genes in 686 patients with hearing loss (Table **2**)  Summary of all CNVs identified in 686 individuals requesting genetic testing for deafness using a comprehensive genetic testing platformSTRCOTOAGJB6USH2AMYH9ALMS1MYO6PDZD7SERPINB6SLC26A4TMC1TMPRSS3TRIOBPEYA4WFS1PNPT1Total
Genes (16): WFS1, MYH9, PNPT1, TMC1, USH2A, TMPRSS3, OTOA, EYA4, SERPINB6, STRC, PDZD7, TRIOBP, GJB6, ALMS1, SLC26A4, MYO6

Column: gm554-S2.xlsx-CNVs-GENE
Caption: We identified 143 CNVs in 16 genes in 686 patients with hearing loss (Table **2**)  Additional file 2: Table S2Detailed information on CNVs identified in this study  Click here for file
Genes (13): OTOA, TMPRSS3, MYH9, SERPINB6, STRC, USH2A, TMC1, EYA4, SLC26A4, MYO6, PDZD7, GJB6, ALMS1

Column: gm554-S2.xlsx-CNVs-CNV2_GENE
Caption: We identified 143 CNVs in 16 genes in 686 patients with hearing loss (Table **2**)  Additional file 2: Table S2Detailed information on CNVs identified in this study  Click here for file
Genes (5): WFS1, TRIOBP, PNPT1, STRC, OTOA
